Gene lists read by software from the paper's tables and supplementary files (Rummagene). Names were converted to human gene symbols, whatever the organism studied; row order is not kept.

Genes (143): ADORA2A, B2M, BTLA, BTNL2, CCL1, CCL11, CCL13, CCL14, CCL15, CCL16, CCL17, CCL18, CCL19, CCL2, CCL20, CCL21, CCL22, CCL23, CCL24, CCL25, CCL26, CCL27, CCL28, CCL3, CCL4, CCL5, CCL7, CCL8, CCR1, CCR10, CCR2, CCR3, CCR4, CCR5, CCR6, CCR7, CCR8, CCR9, CD160, CD244, CD27, CD274, CD276, CD28, CD40, CD40LG, CD48, CD70, CD80, CD86, CD96, CSF1R, CTLA4, CX3CL1, CX3CR1, CXCL1, CXCL10, CXCL11, CXCL12, CXCL13, CXCL14, CXCL16, CXCL17, CXCL2, CXCL3, CXCL5, CXCL6, CXCL8, CXCL9, CXCR1, CXCR2, CXCR3, CXCR4, CXCR5, CXCR6, ENTPD1, HAVCR2, HHLA2, HLA-A, HLA-B, HLA-C, HLA-DMA, HLA-DMB, HLA-DOA, HLA-DOB, HLA-DPA1, HLA-DPB1, HLA-DQA1, HLA-DQA2, HLA-DQB1, HLA-DRA, HLA-DRB1, HLA-E, HLA-F, HLA-G, ICOS, ICOSLG, IDO1, IL10, IL10RB, IL6, IL6R, KDR, KIR2DL1, KIR2DL3, KLRC1, KLRK1, LAG3, LGALS9, LTA, MICB, NECTIN2, NT5E, PDCD1LG2, PVR, RAET1E, STING1, TAP1, TAP2, TAPBP, TGFB1, TGFBR1, TIGIT, TMIGD2, TNFRSF13B, TNFRSF13C, TNFRSF14, TNFRSF17, TNFRSF18, TNFRSF25, TNFRSF4, TNFRSF8, TNFSF13B, TNFSF14, TNFSF15, TNFSF18, TNFSF4, ULBP1, VSIR, VTCN1, XCL1, XCL2, XCR1
Column: jcav17p0217s2.xlsx-Table_S2-Comparisons_of_the_immunomodulators_between_HRS_groups

Genes (107): B2M, BTNL2, CCL1, CCL11, CCL13, CCL14, CCL15, CCL16, CCL17, CCL18, CCL19, CCL2, CCL20, CCL21, CCL22, CCL23, CCL24, CCL25, CCL26, CCL27, CCL28, CCL3, CCL4, CCL5, CCL7, CCL8, CCR1, CCR10, CCR2, CCR3, CCR4, CCR5, CCR6, CCR7, CCR8, CCR9, CD160, CD27, CD28, CD40, CD40LG, CD48, CD70, CD96, CSF1R, CX3CL1, CX3CR1, CXCL1, CXCL10, CXCL11, CXCL12, CXCL13, CXCL14, CXCL16, CXCL17, CXCL2, CXCL3, CXCL5, CXCL6, CXCL9, CXCR1, CXCR2, CXCR3, CXCR4, CXCR5, CXCR6, HLA-A, HLA-B, HLA-C, HLA-DMA, HLA-DMB, HLA-DOA, HLA-DOB, HLA-DPA1, HLA-DPB1, HLA-DQA1, HLA-DQA2, HLA-DQB1, HLA-DRA, HLA-DRB1, HLA-E, HLA-F, HLA-G, ICOS, IDO1, IL10, IL10RB, IL6, IL6R, KIR2DL1, KIR2DL3, LAG3, LGALS9, LTA, MICB, RAET1E, TAP1, TAP2, TAPBP, TGFB1, TGFBR1, TIGIT, TMIGD2, ULBP1, XCL1, XCL2, XCR1
Column: jcav17p0217s2.xlsx-Table_S2-Unnamed_6

Genes (18): ADORA2A, BTLA, CD200, CD200R1, CD274, CD276, CD80, CD86, CEACAM1, CTLA4, HAVCR2, IDO1, KIR3DL1, LAIR1, LGALS3, PVR, TIGIT, VTCN1
Column: jcav17p0217s2.xlsx-Table_S5-Comparisons_of_the_inhibitory_immune_checkpoints_between_HRS_groups

Genes (18): CCL5, CD27, CD274, CD276, CD8A, CMKLR1, CXCL9, CXCR6, HLA-DQA1, HLA-DRB1, HLA-E, IDO1, LAG3, NKG7, PDCD1LG2, PSMB10, STAT1, TIGIT
Column: jcav17p0217s2.xlsx-Table_S6-The_pan-cancer_T_cell_inflamed_score_of_TCGA_KIRC_patients

Genes (6): CYS1, FOXM1, ID1, PLOD2, TIMP1, WDR72
Column: jcav17p0217s2.xlsx-Table_S7-Coefficients_for_these_five_genes_identified_from_LASSO_Cox_analysis

Genes (90): ADAMTS2, ARL10, B4GALT7, BTNL3, BTNL8, BTNL9, CANX, CBY3, CDHR2, CLK4, CLTB, CNOT6, COL23A1, CPLX2, DBN1, DDX41, DOK3, DRD1, EIF4E1B, F12, FAF2, FAM153A, FAM193B, FGFR4, FLT4, GFPT2, GMCL2, GPRIN1, GRK6, GRM6, HIGD2A, HK3, HNRNPAB, HNRNPH1, HRH2, KIAA1191, LMAN2, LTC4S, MAML1, MAPK9, MGAT1, MGAT4B, MRNIP, MXD3, N4BP3, NHP2, NOP16, NSD1, OR2V1, OR2V2, OR2Y1, OR4F16, OR4F29, PDLIM7, PFN3, PHYKPL, PRELID1, PROP1, PRR7, RAB24, RACK1, RASGEF1C, RGS14, RMND5B, RNF130, RNF44, RUFY1, SCGB3A1, SFXN1, SIMC1, SLC34A1, SNCB, SQSTM1, TBC1D9B, THOC3, TMED9, TRIM41, TRIM52, TRIM7, TSPAN17, UIMC1, UNC5A, ZFP2, ZFP62, ZNF346, ZNF354A, ZNF354B, ZNF354C, ZNF454, ZNF879
Column: jcav17p0217s2.xlsx-Table_S8-Unnamed_1

Genes (16): ARHGAP26, GPR151, GRXCR2, HMHB1, KCTD16, LARS1, NR3C1, PLAC8L1, POU4F3, PPP2R2B, PRELID2, RBM27, SH3RF2, STK32A, TCERG1, YIPF5
Column: jcav17p0217s2.xlsx-Table_S8-Unnamed_2

Genes (14): ACTRT3, CLDN11, GPR160, LRRC31, LRRC34, LRRIQ4, MECOM, MYNN, PHC3, PRKCI, SAMD7, SEC62, SKIL, SLC7A14
Column: jcav17p0217s2.xlsx-Table_S8-Unnamed_6

Genes (14): CNTN2, ETNK2, GOLT1A, KISS1, LRRN2, MDM4, NFASC, PIK3C2B, PLEKHA6, PPP1R15B, RBBP5, REN, SOX13, TMEM81
Column: jcav17p0217s2.xlsx-Table_S8-Unnamed_7

Genes (79): ABCB8, ABCF2, ACTR3B, ACTR3C, AGAP3, AOC1, ASB10, ASIC3, ATG9B, ATP6V0E2, C7orf33, CDK5, CHPF2, CNPY1, CNTNAP2, CRYGN, CUL1, DNAJB6, DPP6, DRC11L, DYNC2I1, EN2, ESYT2, EZH2, FASTK, GALNT11, GALNTL5, GBX1, GIMAP1, GIMAP1-GIMAP5, GIMAP2, GIMAP4, GIMAP5, GIMAP6, GIMAP7, GIMAP8, HTR5A, INSIG1, KCNH2, KMT2C, KRABD3, LMBR1, LOC728743, LRRC61, MNX1, NCAPG2, NOM1, NOS3, NUB1, PAXIP1, PDIA4, PRKAG2, PTPRN2, RARRES2, RBM33, REPIN1, RHEB, RNF32, SHH, SLC4A2, SMARCD3, TMEM176A, TMEM176B, TMUB1, UBE3C, VIPR2, WDR86, XRCC2, ZNF212, ZNF282, ZNF398, ZNF425, ZNF467, ZNF746, ZNF775, ZNF777, ZNF783, ZNF786, ZNF862
Column: jcav17p0217s2.xlsx-Table_S8-Unnamed_10

Genes (19): BAZ1A, BRMS1L, CFL2, EAPP, FAM177A1, INSM2, MBIP, NFKBIA, NKX2-1, NKX2-8, PAX9, PPP2R3C, PRORP, PSMA6, RALGAPA1, SLC25A21, SNX6, SPTSSA, SRP54
Column: jcav17p0217s2.xlsx-Table_S8-Unnamed_14

Genes (483): ACKR1, ACP6, ADAM15, ADAMTS4, ADAMTSL4, ADAR, ADCY10, AIM2, ALDH9A1, ANKRD34A, ANKRD35, ANKRD45, ANP32E, ANXA9, APCS, APH1A, APOA2, AQP10, ARHGAP30, ARHGEF11, ARHGEF2, ARNT, ASH1L, ASTN1, ATF6, ATP1A2, ATP1A4, ATP1B1, ATP8B2, B4GALT3, BCAN, BCL9, BGLAP, BLZF1, BNIPL, BOLA1, C1orf105, C1orf226, C1orf54, C1orf56, C2CD4D, CA14, CACYBP, CADM3, CASQ1, CCDC181, CCDC190, CCT3, CD160, CD1A, CD1B, CD1C, CD1D, CD1E, CD244, CD247, CD48, CD5L, CD84, CDC42SE1, CELF3, CENPL, CERS2, CFAP126, CFAP141, CFAP45, CGN, CHD1L, CHRNB2, CHTOP, CIART, CKS1B, CLK2, COP1, COPA, CRABP2, CRCT1, CREB3L4, CREG1, CRNN, CRP, CRTC2, CTSK, CTSS, DAP3, DARS2, DCAF6, DCAF8, DCST1, DCST2, DDR2, DEDD, DENND4B, DNM3, DPM3, DPT, DUSP12, DUSP23, ECM1, EFNA1, EFNA3, EFNA4, ENSA, ENTREP3, ETV3, ETV3L, F11R, F5, FAM78B, FASLG, FCER1A, FCER1G, FCGR1A, FCGR2A, FCGR2B, FCGR2C, FCGR3A, FCGR3B, FCRL1, FCRL2, FCRL3, FCRL4, FCRL5, FCRL6, FCRLA, FCRLB, FDPS, FIRRM, FLAD1, FLG, FLG2, FMO1, FMO2, FMO3, FMO4, FMO5, GABPB2, GATAD2B, GBA1, GJA5, GJA8, GLMP, GOLPH3L, GON4L, GORAB, GPA33, GPATCH4, GPHRA, GPHRB, GPR161, GPR52, H2AC18, H2AC20, H2AC21, H2BC18, H2BC21, H3C13, H3C15, H4C14, HAPLN2, HAX1, HCN3, HDGF, HJV, HORMAD1, HRNR, HSD17B7, HSPA6, HYDIN, IFI16, IGSF8, IGSF9, IL6R, ILDR2, ILF2, INSRR, INTS3, IQGAP3, ISG20L2, ITGA10, ITLN1, ITLN2, IVL, JTB, KCNJ10, KCNJ9, KCNN3, KHDC4, KIAA0040, KIFAP3, KIRREL1, KLHDC9, KLHL20, KPLCE, KPRP, KRTCAP2, LAMTOR2, LCE1A, LCE1B, LCE1C, LCE1D, LCE1E, LCE1F, LCE2A, LCE2B, LCE2C, LCE2D, LCE3A, LCE3B, LCE3C, LCE3D, LCE3E, LCE4A, LCE5A, LCE6A, LELP1, LENEP, LINGO4, LIX1L, LMNA, LMX1A, LRRC52, LRRC71, LTAP1, LY9, LYSMD1, MAEL, MCL1, MEF2D, METTL13, METTL18, METTL25B, MEX3A, MGST3, MINDY1, MLLT11, MNDA, MPC2, MPZ, MPZL1, MROH9, MRPL24, MRPL9, MRPS14, MRPS21, MSTO1, MTMR11, MTX1, MUC1, MYOC, NAXE, NBPF10, NBPF11, NBPF12, NBPF14, NBPF15, NBPF20, NBPF8, NBPF9, NCSTN, NDUFS2, NECTIN4, NES, NHLH1, NIT1, NME7, NOS1AP, NOTCH2, NPR1, NR1I3, NTMT2, NTRK1, NUDT17, NUDT4B, NUF2, NUP210L, OAZ3, OLFML2B, OR10J1, OR10J5, OR10K1, OR10K2, OR10R2, OR10T2, OR10X1, OR10Z1, OR6K2, OR6K3, OR6K6, OR6N1, OR6N2, OR6P1, OR6Y1, OTUD7B, PAPPA2, PAQR6, PBX1, PBXIP1, PCP4L1, PDE4DIP, PDZK1, PEA15, PEAR1, PEX11B, PEX19, PFDN2, PGLYRP3, PGLYRP4, PI4KB, PIAS3, PIGC, PIGM, PIP5K1A, PKLR, PLEKHO1, PMF1, PMF1-BGLAP, PMVK, POGK, POGZ, POLR3C, POLR3GL, POU2F1, POU5F1B, PPIAL4A, PPIAL4C, PPIAL4D, PPIAL4E, PPIAL4G, PPOX, PRCC, PRDX6, PRKAB2, PRPF3, PRR9, PRRC2C, PRRX1, PRUNE1, PSMB4, PSMD4, PYGO2, PYHIN1, RAB13, RAB25, RABGAP1L, RBM8A, RC3H1, RCSD1, RFX5, RGS4, RGS5, RHBG, RIIAD1, RIT1, RNF115, RORC, RPRD2, RPS27, RPTN, RUMY2, RUMY3, RUMY4, RUSC1, RXFP4, RXRG, S100A1, S100A10, S100A11, S100A12, S100A13, S100A14, S100A16, S100A2, S100A3, S100A4, S100A5, S100A6, S100A7, S100A7A, S100A8, S100A9, SCAMP3, SCNM1, SCYL3, SDHC, SEC22B, SELE, SELENBP1, SELL, SELP, SEMA4A, SEMA6C, SERPINC1, SETDB1, SF3B4, SFT2D2, SH2D1B, SH2D2A, SHC1, SHE, SLAMF1, SLAMF6, SLAMF7, SLAMF8, SLAMF9, SLC19A2, SLC25A44, SLC27A3, SLC39A1, SLC50A1, SLC9C2, SMCP, SMG5, SNAPIN, SNX27, SPATA46, SPRR1A, SPRR1B, SPRR2A, SPRR2B, SPRR2D, SPRR2E, SPRR2F, SPRR2G, SPRR3, SPRR4, SPTA1, SRGAP2B, SRGAP2C, SSR2, SUCO, SV2A, SYT11, TADA1, TAGLN2, TARS2, TBX19, TCHH, TCHHL1, TDRD10, TDRKH, THBS3, THEM4, THEM5, TIPE2, TIPRL, TMCO1, TMEM79, TMOD4, TNFAIP8L2-SCNM1, TNFSF18, TNFSF4, TNN, TNR, TOMM40L, TPM3, TRIM46, TSACC, TSTD1, TTC24, TUFT1, TXNIP, UAP1, UBAP2L, UBE2Q1, UBQLN4, UCK2, UFC1, UHMK1, USF1, USP21, VAMP4, VANGL2, VHLL, VPS45, VPS72, VSIG8, XCL1, XCL2, YY1AP1, ZBTB37, ZBTB7B, ZNF687
Column: jcav17p0217s2.xlsx-Table_S8-Unnamed_15

Genes (20): ANPEP, AP3S2, ARPIN, ARPIN-AP3S2, CIB1, GDPGP1, IDH2, IQGAP1, KIF7, MESP1, MESP2, NGRN, PEX11A, PLIN1, SEMA4B, TICRR, TTLL13, WDR93, ZNF710, ZNF774
Column: jcav17p0217s2.xlsx-Table_S8-Unnamed_16

Genes (167): AARD, ADCK5, ADCY8, ADGRB1, AGO2, ANXA13, ARC, ARHGAP39, ASAP1, ATAD2, BOP1, C8orf33, C8orf76, C8orf82, CATSPERQ, CCDC166, CCN4, CHRAC1, COL14A1, COL22A1, COLEC10, COMMD5, CPSF1, CSMD3, CYC1, CYP11B1, CYP11B2, CYRIB, DENND3, DEPTOR, DERL1, DGAT1, DNAAF11, DSCC1, EEF1D, EFR3A, EIF3H, ENPP2, EPPK1, EXOSC4, EXT1, FAM135B, FAM91A1, FBXL6, FBXO32, FER1L6, FOXH1, GFUS, GLI4, GML, GPAA1, GPIHBP1, GPR20, GPT, GRINA, GSDMC, GSDMD, HAS2, HGH1, HHLA1, HSF1, IQANK1, JRK, KCNK9, KCNQ3, KHDRBS3, KIFC2, KLHL38, LRATD2, LRRC14, LRRC24, LY6D, LY6E, LY6H, LY6K, LYNX1, LYPD2, MAF1, MAFA, MAL2, MAPK15, MED30, MROH1, MROH5, MROH6, MRPL13, MTBP, MTSS1, MYC, NAPRT, NDRG1, NDUFB9, NRBP2, NSMCE2, NTAQ1, OC90, OPLAH, PARP10, PHF20L1, PLEC, POU5F1B, PPP1R16A, PSCA, PTK2, PTP4A3, PUF60, PYCR3, RAD21, RECQL4, RHPN1, RNF139, RPL8, SACK1A, SACK1H, SAMD12, SCRIB, SCRT1, SCX, SHARPIN, SLA, SLC30A8, SLC33A2, SLC39A4, SLC45A4, SLC52A2, SLURP1, SNTB1, SPATC1, SQLE, ST3GAL1, TAF2, TATDN1, TBC1D31, TG, THEM6, TIGD5, TMEM65, TMEM71, TNFRSF11B, TONSL, TOP1MT, TRAPPC9, TRIB1, TRPS1, TSNARE1, TYW2, UTP23, VPS28, WASHC5, WDR97, ZC3H3, ZFAT, ZFP41, ZFTRAF1, ZHX1, ZHX1-C8orf76, ZHX2, ZNF16, ZNF250, ZNF251, ZNF34, ZNF517, ZNF572, ZNF623, ZNF696, ZNF7, ZNF707
Column: jcav17p0217s2.xlsx-Table_S8-Unnamed_20

Genes (12): DDX52, HNF1B, SYNRG, TBC1D3, TBC1D3C, TBC1D3E, TBC1D3F, TBC1D3G, TBC1D3H, TBC1D3I, TBC1D3K, TBC1D3L
Column: jcav17p0217s2.xlsx-Table_S8-Unnamed_21

Genes (13): AP3S1, ARL14EPL, ATG12, CCDC112, CDO1, COMMD10, FEM1C, LVRN, PGGT1B, SEMA6A, TICAM2, TMED7, TMED7-TICAM2
Column: jcav17p0217s2.xlsx-Table_S8-Unnamed_24

Genes (54): AGXT, ANKMY1, ANO7, AQP12A, AQP12B, ASB1, ATG4B, BOK, CAPN10, COL6A3, COPS8, COPS9, D2HGDH, DTYMK, DUSP28, ERFE, ESPNL, FARP2, GAL3ST2, GPC1, GPR35, HDAC4, HDLBP, HES6, IFT54, ILKAP, ING5, KIF1A, KLHL30, LRRFIP1, MAB21L4, MLPH, MTERF4, NDUFA10, NEU4, OR6B2, OR6B3, OTOS, PASK, PDCD1, PER2, PPP1R7, PRLH, RAB17, RAMP1, RBM44, RNPEPL1, RTP5, SCLY, SNED1, STK25, THAP4, TWIST2, UBE2F
Column: jcav17p0217s2.xlsx-Table_S8-Unnamed_33

Genes (108): AHDC1, ARID1A, ASAP3, ATP5IF1, AUNIP, CATSPER4, CD164L2, CD52, CEP85, CLIC4, CNKSR1, CNR2, CRYBG2, DHDDS, DNAJC8, E2F2, ELOA, EPHB2, EXTL1, EYA3, FAM110D, FAM76A, FCN3, FGR, FUCA1, GALE, GMEB1, GPATCH3, GPN2, GPR3, GRHL3, HMGCL, HMGN2, HNRNPR, HTR1D, ID3, IFI6, IFNLR1, IL22RA1, KDF1, KDM1A, LACTBL1, LDLRAP1, LIN28A, LUZP1, LYPLA2, MACO1, MAN1C1, MAP3K6, MED18, MTFR1L, MYOM3, NCMAP, NIPAL3, NR0B2, NUDC, PAFAH2, PAQR7, PDIK1L, PHACTR4, PIGV, PITHD1, PNRC2, PPP1R8, PTAFR, RAB42, RCAN3, RCC1, RHCE, RHD, RPA2, RPL11, RPS6KA1, RSRP1, RUNX3, SELENON, SESN2, SFN, SH3BGRL3, SLC30A2, SLC9A1, SMPDL3B, SRRM1, SRSF10, STMN1, STPG1, STX12, SYF2, SYTL1, TAF12, TCEA3, TENT5B, TEX46, THEMIS2, TMEM222, TMEM50A, TRIM63, TRNAU1AP, TRNP1, UBXN11, WASF2, WDTC1, XKR8, YTHDF2, ZDHHC18, ZNF436, ZNF593, ZNF683
Column: jcav17p0217s2.xlsx-Table_S8-Unnamed_35

Genes (41): AAMP, ABCA12, ARPC2, ATIC, BARD1, BCS1L, CATIP, CDK5R2, CNOT9, CTDSP1, CXCR1, CXCR2, CYP27A1, FN1, GPBAR1, IGFBP2, IGFBP5, MREG, PECR, PLCD4, PNKD, PRKAG3, RNF25, RPL37A, RUFY4, SLC11A1, SMARCAL1, SPAG16, STK36, TMBIM1, TMEM169, TNP1, TNS1, TTLL4, USP37, VIL1, VWC2L, WNT10A, WNT6, XRCC5, ZNF142
Column: jcav17p0217s2.xlsx-Table_S8-Unnamed_39

Genes (270): AADACL3, AADACL4, ACAP3, ACOT7, ACTL8, ACTRT2, AGMAT, AGRN, AGTRAP, AJAP1, AKR7A2, AKR7A3, AKR7L, ALDH4A1, ANGPTL7, ANKRD65, ARHGEF10L, ARHGEF16, ARHGEF19, ATAD3A, ATAD3B, ATAD3C, ATP13A2, AURKAIP1, B3GALT6, C1QTNF12, C1orf159, C1orf167, C1orf174, CA6, CALML6, CAMK2N1, CAMTA1, CAPZB, CASP9, CASZ1, CCDC27, CCNL2, CDA, CDK11A, CDK11B, CELA2A, CELA2B, CENPS, CENPS-CORT, CEP104, CFAP107, CFAP74, CHD5, CIROZ, CLCN6, CLCNKA, CLCNKB, CLSTN1, CORT, CPLANE2, CPTP, CROCC, CTNNBIP1, CTRC, DDI2, DDOST, DFFA, DFFB, DHRS3, DISP3, DNAJC11, DNAJC16, DRAXIN, DVL1, EFHD2, EMC1, ENO1, EPHA2, ERRFI1, ESPN, EXOSC10, FAAP20, FAM131C, FAM43B, FBLIM1, FBXO2, FBXO42, FBXO44, FBXO6, FHAD1, FNDC10, GABRD, GNB1, GPR153, GPR157, H6PD, HES2, HES3, HES4, HES5, HNRNPCL1, HNRNPCL2, HNRNPCL3, HNRNPCL4, HSPB7, HTR6, ICMT, IFFO2, IGSF21, INTS11, ISG15, KAZN, KCNAB2, KIAA2013, KIF17, KIF1B, KLHDC7A, KLHL17, KLHL21, LRRC38, LRRC47, LZIC, MAD2L2, MASP2, MEGF6, MFAP2, MFN2, MIB2, MICOS10, MICOS10-NBL1, MIIP, MMEL1, MMP23B, MORN1, MRPL20, MRTO4, MTHFR, MTOR, MUL1, MXRA8, NADK, NBL1, NBPF1, NECAP2, NMNAT1, NOC2L, NOL9, NPHP4, NPPA, NPPB, OR4F16, OR4F29, OR4F5, OTUD3, PADI1, PADI2, PADI3, PADI4, PADI6, PANK4, PARK7, PAX7, PDPN, PER3, PERM1, PEX10, PEX14, PGD, PHF13, PIK3CD, PINK1, PLA2G2A, PLA2G2C, PLA2G2D, PLA2G2E, PLA2G2F, PLA2G5, PLCH2, PLEKHG5, PLEKHM2, PLEKHN1, PLOD1, PRAMEF1, PRAMEF10, PRAMEF11, PRAMEF12, PRAMEF13, PRAMEF14, PRAMEF15, PRAMEF17, PRAMEF18, PRAMEF19, PRAMEF2, PRAMEF20, PRAMEF22, PRAMEF25, PRAMEF26, PRAMEF27, PRAMEF33, PRAMEF4, PRAMEF5, PRAMEF6, PRAMEF7, PRAMEF8, PRDM16, PRDM2, PRKCZ, PRXL2B, PUSL1, RBP7, RCC2, RER1, RERE, RNF186, RNF207, RNF223, RPL22, SAMD11, SCNN1D, SDF4, SDHB, SKI, SLC25A33, SLC25A34, SLC2A5, SLC2A7, SLC35E2B, SLC45A1, SLC66A1, SMIM1, SPATA21, SPEN, SPSB1, SRARP, SRM, SSU72, SZRD1, TARDBP, TAS1R1, TAS1R2, TAS1R3, THAP3, TMCO4, TMEM201, TMEM240, TMEM278, TMEM51, TMEM52, TMEM82, TNFRSF14, TNFRSF18, TNFRSF1B, TNFRSF25, TNFRSF4, TNFRSF8, TNFRSF9, TP73, TPRG1L, TTC34, TTLL10, UBE2J2, UBE4B, UBIAD1, UBR4, UBXN10, UQCRHL, UTS2, VAMP3, VPS13D, VWA1, VWA5B1, WRAP73, ZBTB17, ZBTB48
Column: jcav17p0217s2.xlsx-Table_S8-Unnamed_40

Genes (12): ABHD6, ACOX2, CFAP20DC, DNASE1L3, FAM107A, FAM3D, FHIT, FLNB, KCTD6, PDHB, PXK, RPP14
Column: jcav17p0217s2.xlsx-Table_S8-Unnamed_45

Genes (45): ABHD14A, ABHD14A-ACY1, ABHD14B, ACY1, ALAS1, BAP1, DCAF1, DNAH1, DOCK3, DUSP7, GLT8D1, GLYCTK, GNL3, GPR62, GRM2, IQCF1, IQCF2, IQCF3, IQCF5, IQCF6, ITIH1, ITIH3, MANF, NEK4, NISCH, NT5DC2, PARP3, PBRM1, PCBP4, PHF7, POC1A, PPM1M, RAD54L2, RBM15B, RPL29, RRP9, SEMA3G, SPCS1, STAB1, TEX264, TLR9, TNNC1, TWF2, UQCC5, WDR82
Column: jcav17p0217s2.xlsx-Table_S8-Unnamed_47

Genes (211): ABCB10, ACBD3, ACTA1, ACTN2, ADSS2, AGT, AHCTF1, AIDA, AKT3, ARF1, ARID4B, ARV1, B3GALNT2, BECN2, BPNT1, BROX, C1orf115, C1orf198, C1orf35, CAPN2, CAPN8, CAPN9, CATSPERE, CCDC185, CCSAP, CDC42BPA, CEP170, CHML, CHRM3, CNIH3, CNIH4, CNST, COA6, COG2, COQ8A, COX20, DEGS1, DESI2, DISC1, DISP1, DNAH14, DRC8, DUSP10, EDARADD, EGLN1, ENAH, EPHX1, EPRS1, ERO1B, ESRRG, EXO1, EXOC8, FAM177B, FAM89A, FBXO28, FH, FMN2, FSAF1, GALNT2, GCSAML, GGPS1, GJC2, GNG4, GNPAT, GPATCH2, GPR137B, GREM2, GUK1, H2AC25, H2BC26, H3-3A, H3-4, HEATR1, HHIPL2, HLX, HNRNPU, IARS2, IBA57, IRF2BP2, ITPKB, JMJD4, KCNK1, KIF26B, KMO, LBR, LEFTY1, LEFTY2, LGALS8, LIN9, LYPD8, LYPLAL1, LYST, MAP10, MAP1LC3C, MAP3K21, MARK1, MIA3, MIXL1, MRPL55, MT1HL1, MTR, NID1, NLRP3, NTPCR, NUP133, NVL, OBSCN, OPN3, OR11L1, OR13G1, OR14A16, OR14C36, OR14I1, OR1C1, OR2AK2, OR2B11, OR2C3, OR2G2, OR2G3, OR2G6, OR2L13, OR2L2, OR2L3, OR2L5, OR2L8, OR2M2, OR2M3, OR2M4, OR2M5, OR2M7, OR2T1, OR2T10, OR2T11, OR2T12, OR2T2, OR2T27, OR2T29, OR2T3, OR2T33, OR2T34, OR2T35, OR2T4, OR2T5, OR2T6, OR2T8, OR2W3, OR6F1, PARP1, PCNX2, PGBD2, PGBD5, PLD5, PRSS38, PSEN2, PYCR2, RAB3GAP2, RAB4A, RBM34, RGS7, RHOU, RNF187, RRP15, RYR2, SCCPDH, SDCCAG8, SDE2, SH3BP5L, SIPA1L2, SLC30A10, SLC35F3, SMYD3, SNAP47, SPATA17, SPMIP3, SPRTN, SRP9, STUM, SUSD4, TAF1A, TAF5L, TARBP1, TBCE, TFB2M, TGFB2, TLR5, TMEM63A, TOMM20, TP53BP2, TRIM11, TRIM17, TRIM58, TRIM67, TSNAX, TTC13, URB2, USH2A, VN1R5, WDR26, WDR64, WNT3A, WNT9A, ZBTB18, ZNF124, ZNF496, ZNF669, ZNF670, ZNF672, ZNF678, ZNF692, ZNF695, ZP4
Column: jcav17p0217s2.xlsx-Table_S8-Unnamed_48

Genes (119): AFG2B, ANKRD63, B2M, BAHD1, BLOC1S6, BMF, BUB1B, BUB1B-PAK6, C15orf62, CAPN3, CATSPER2, CCDC32, CCDC9B, CCNDBP1, CDAN1, CDIN1, CHAC1, CHP1, CHST14, CKMT1A, CKMT1B, COXFA4L3, CTDSPL2, DISP2, DLL4, DNAJC17, DPH6, DUOX1, DUOX2, DUOXA1, DUOXA2, EHD4, EIF2AK4, EIF3J, ELL3, EPB42, EXD1, FRMD5, FSIP1, GANC, GATM, GCHFR, GOLM2, GPR176, HAUS2, HYPK, INAFM2, INO80, ITPKA, IVD, JMJD7, JMJD7-PLA2G4B, KNL1, KNSTRN, LCMT2, LRRC57, LTK, MAP1A, MAPDA, MAPKBP1, MEIS2, MFAP1, MGA, NDUFAF1, NUSAP1, OIP5, PAK6, PATL2, PDIA3, PHGR1, PLA2G4B, PLA2G4D, PLA2G4E, PLA2G4F, PLCB2, PPIP5K1, PPP1R14D, RAD51, RASGRP1, RHOV, RMDN3, RPAP1, RPUSD2, RTF1, SERF2, SERINC4, SHF, SLC28A2, SLC30A4, SNAP23, SORD, SPG11, SPINT1, SPRED1, SPTBN5, SQOR, SRP14, STARD9, STRC, TERB2, TGM5, TGM7, THBS1, TMCO5A, TMEM62, TMEM87A, TP53BP1, TRIM69, TSLIG3B, TTBK2, TUBGCP4, TYRO3, UBR1, VPS18, VPS39, WDR76, ZFYVE19, ZNF106, ZSCAN29
Column: jcav17p0217s2.xlsx-Table_S8-Unnamed_54

Genes (10): ACTR8, CACNA1D, CACNA2D3, CHDH, DCP1A, ERC2, IL17RB, LRTM1, SELENOK, WNT5A
Column: jcav17p0217s2.xlsx-Table_S8-Unnamed_56

Genes (82): ABRAXAS2, ACADSB, ADAM12, ADAM8, ADGRA1, ARMS2, ATE1, BCCIP, BNIP3, BTBD16, BUB3, C10orf120, C10orf143, C10orf88, C10orf90, CALY, CFAP46, CHST15, CLRN3, CPXM2, CTBP2, CUZD1, CYP2E1, DHX32, DMBT1, DOCK1, DPYSL4, DUX4, EBF3, ECHS1, EDRF1, EEF1AKMT2, FAM24A, FAM24B, FAM53B, FANK1, FGFR2, FOXI2, FRG2B, FUOM, GLRX3, GPR26, HMX2, HMX3, HTRA1, IKZF5, INPP5A, INSYN2A, JAKMIP3, KNDC1, LHPP, LRRC27, MGMT, MKI67, MMP21, MTG1, NKX1-2, NKX6-2, NPS, NSMCE4A, OAT, PAOX, PLEKHA1, PPP2R2D, PRAP1, PSTK, PTPRE, PWWP2B, SCART1, SPRN, STK32C, SYCE1, TACC2, TCERG1L, TEX36, TUBGCP2, UROS, UTF1, VENTX, WDR11, ZNF511, ZRANB1
Column: jcav17p0217s2.xlsx-Table_S8-Unnamed_57

Genes (19): ASCC3, CCNC, COQ3, FAXC, FBXL4, FHL5, FUT9, GPR63, GRIK2, KLHL32, MCHR2, MMS22L, NDUFAF4, PNISR, POU3F2, PRDM13, SIM1, UFL1, USP45
Column: jcav17p0217s2.xlsx-Table_S8-Unnamed_60

Genes (160): AADAT, ABCE1, ACSL1, ADAM29, AGA, ANAPC10, ANKRD37, ANXA10, APELA, ARFIP1, ARHGAP10, ASB5, ASIC5, C4orf46, C4orf51, CASP3, CBR4, CCDC110, CDKN2AIP, CENPU, CEP44, CFAP96, CFAP97, CLCN3, CLDN22, CLDN24, CPE, CTSO, CYP4V2, DCHS2, DCLK2, DCTD, DDX60, DDX60L, DUX4, EDNRA, ENPP6, ETFDH, F11, FAM149A, FAT1, FBXO8, FBXW7, FGA, FGB, FGG, FHDC1, FHIP1A, FNIP2, FREM3, FRG1, FRG2, FSTL5, GAB1, GALNT7, GALNTL6, GASK1B, GATB, GK3, GLRA3, GLRB, GPM6A, GRIA2, GUCY1A1, GUCY1B1, GYPA, GYPB, GYPE, HAND2, HELT, HHIP, HMGB2, HPF1, HPGD, IL15, ING2, INPP4B, IRF2, KLHL2, KLKB1, LRAT, LRBA, LRP2BP, LSM6, MAB21L2, MAP9, MFAP3L, MMAA, MND1, MSMO1, MTNR1A, NAF1, NEIL3, NEK1, NOAZFP, NPY1R, NPY2R, NPY5R, NR3C2, OTUD4, PALLD, PDGFC, PDLIM3, PLRG1, POU4F2, PPID, PRIMPOL, PRMT9, PRSS48, RAPGEF2, RBM46, RNF150, RNF175, RPS3A, RWDD4, RXFP1, SAP30, SCRG1, SFRP2, SH3D19, SH3RF1, SLC10A7, SLC25A4, SMAD1, SMARCA5, SMIM31, SNX25, SORBS2, SPATA4, SPCS3, SPMIP2, SPOCK3, STOX2, TDO2, TENM3, TIGD4, TKTL2, TLL1, TLR2, TLR3, TMA16, TMEM131L, TMEM144, TMEM154, TMEM184C, TMEM192, TRAPPC11, TRIM2, TRIM60, TRIM61, TRIML1, TRIML2, TTC29, UFSP2, USP38, VEGFC, WDR17, WWC2, ZFP42, ZNF827
Column: jcav17p0217s2.xlsx-Table_S8-Unnamed_64

Genes (160): ADAM18, ADAM2, ADAM28, ADAM32, ADAM7, ADAM9, ADAMDEC1, ADGRA2, ADRA1A, ADRB3, ANK1, AP3M2, ASH2L, ATP6V1B2, BAG4, BIN3, BMP1, BNIP3L, BRF2, C8orf58, CCAR2, CCDC25, CDCA2, CHMP7, CHRNA2, CHRNA6, CHRNB3, CLU, CSGALNACT1, DCTN6, DDHD2, DKK4, DMTN, DOCK5, DOK2, DPYSL2, DUSP26, DUSP4, EBF2, EGR3, EIF4EBP1, ELP3, ENTPD4, EPHX2, ERLIN2, ESCO2, EXTL3, FBXO16, FGF17, FGFR1, FHIP2B, FNTA, FZD3, GFRA2, GINS4, GNRH1, GOLGA7, GOT1L1, GPAT4, GSR, GTF2E2, HGSNAT, HMBOX1, HOOK3, HR, HTRA4, IDO1, IDO2, IKBKB, INTS10, INTS9, KAT6A, KCNU1, KCTD9, KIF13B, LEPROTL1, LETM2, LGI3, LOXL2, LPL, LSM1, LZTS1, MAK16, MBOAT4, NAT1, NAT2, NEFL, NEFM, NKX2-6, NKX3-1, NKX6-3, NPM2, NRG1, NSD3, NUDT18, NUGGC, PBK, PDLIM2, PEBP4, PHYHIP, PIWIL2, PLAT, PLEKHA2, PLPBP, PLPP5, PNMA2, PNOC, POFUT3, POLB, POLR3D, POMK, POTEA, PPP2CB, PPP2R2A, PPP3CC, PSD3, PTK2B, PURG, R3HCC1, RAB11FIP1, RBPMS, REEP4, RHOBTB2, RNF122, RNF170, SARAF, SCARA3, SCARA5, SFRP1, SFTPC, SH2D4A, SLC18A1, SLC20A2, SLC25A37, SLC39A14, SMIM18, SMIM19, SORBS3, STAR, STC1, STMN4, TACC1, TCIM, TEX15, THAP1, TM2D2, TNFRSF10A, TNFRSF10B, TNFRSF10C, TNFRSF10D, TRIM35, TTI2, UBXN8, UNC5D, VDAC3, WRN, XPO7, ZMAT4, ZNF395, ZNF703
Column: jcav17p0217s2.xlsx-Table_S8-Unnamed_66

Genes (9): A4GNT, ARMC8, CLDN18, DBR1, DZIP1L, ESYT3, MRAS, NME9, SOX14
Column: jcav17p0217s2.xlsx-Table_S8-Unnamed_68

Genes (163): ABCA12, ABTB3, ACTN1, ADA, ADORA2B, AEBP1, AICDA, AIF1L, AJAP1, ALAD, ALDH3A2, ANXA2, APOB, AQP9, ARHGAP24, ARL4C, ASPHD1, ATP6V1G2, ATP8B3, AUH, BAG1, BDH2, BEST4, BICDL1, BTBD16, C11orf71, C1R, CA4, CACNA2D4, CDRT15, CDS1, CEACAM1, CEBPB, CENPV, CFAP20DC, CFB, CLMB, CMC4, CRABP1, CTHRC1, CYP4F12, CYS1, DACT2, DCDC2, DNASE1L3, EFHD1, ENAM, EPB41L5, EYA4, FAM171A1, FGG, FKBP10, FKBP11, FLRT3, FREM2, GPAT3, GPR155, GPR15LG, GPX8, GRAMD1C, GRAMD4, GXYLT2, GYG2, IDH1, IGF2BP3, IGLON5, IL17RD, IL20RB, IL27RA, INHBE, IQSEC3, IRF6, ITGA5, JPH2, KCNJ15, KIF2A, KMO, LBP, LGALS12, MAMDC4, MAP1B, MAP3K7CL, MGAM, MPPED2, MTURN, MUC12, MUC20, MUC3B, MYBL1, MYL3, MYOF, NAMPT, NICN1, NMB, NMU, NPNT, NPTX2, NUCB2, OSMR, P4HA3, PBX1, PCCA, PCK1, PDIA5, PDZRN3, PERP, PF4V1, PHLDA3, PIP5K1B, PKHD1, PLAT, PLCL1, PLLP, PLOD2, PREX2, PRG2, PTGDS, PTGFRN, PTPN3, QSOX1, RAB42, RERGL, RHBDL2, RUNX2, SCGB1D2, SEMA3G, SEMA5A, SERPINE1, SEZ6L2, SHC1, SLC25A48, SLC2A1, SLC2A11, SLC41A2, SLC43A3, SLC6A18, SOCS3, SPINK13, SPOCK1, SPX, SSPN, STMN3, STUM, TBC1D13, TBX15, TGFBI, TGFBR3, TGM2, TIMP1, TMEM252, TPRG1, TRHDE, TRIM9, TSPAN13, TUB, TUBB6, UNC5D, WDR72, YEATS2, ZNF385B, ZNF471, ZNF684, ZNRF3
Column: jcav17p0217s2.xlsx-Table_S9-Gene_list_in_the_black_module

Genes (793): ABAT, ABCA1, ABCB1, ABCB4, ABCC4, ABCD1, ABCG2, ABHD2, ABHD3, ABT1, ABTB1, ACACB, ACAP1, ACP5, ACTG1, ACTN4, ACTR3, ADAM12, ADAM28, ADAMTS12, ADCY1, ADCY9, ADCYAP1, ADGRE1, ADRM1, AHI1, AHNAK, AHSA1, AICDA, AIF1, AIM2, AKNA, AKR7A3, AKT3, ANK1, ANKRD22, ANP32B, ANXA5, APBA2, APBB2, APOBEC3A, APOD, APOL3, AQP3, AQP9, ARHGAP10, ARHGAP25, ARHGAP8, ASF1A, ASGR1, ASGR2, ATF2, ATM, ATP10D, ATP5F1B, ATP5MG, ATP6V1A, ATP6V1B2, ATP9A, AXL, B3GALT2, B3GAT1, BACH2, BASP1, BATF, BCL11A, BCL11B, BCL2, BCL2L1, BIRC3, BIRC5, BLK, BLNK, BLVRB, BMI1, BORA, BRIP1, BST2, BTG3, BTN2A2, BTN3A2, BTNL8, BZW2, C1GALT1C1, C1QB, C1QC, C1orf54, C2CD4A, C2CD4B, C3AR1, C5AR2, C5orf15, CA2, CALB2, CAMLG, CAMTA1, CAPG, CARD8, CASP3, CASP5, CASP8, CASQ1, CAT, CAVIN2, CBX6, CCDC88A, CCL1, CCL13, CCL14, CCL17, CCL18, CCL20, CCL21, CCL22, CCL23, CCL26, CCL3L1, CCL3L3, CCL4, CCL5, CCNA1, CCNA2, CCNB1, CCR2, CCR3, CCR5, CCR7, CCR9, CCT6B, CD101, CD109, CD160, CD180, CD19, CD1A, CD1B, CD1C, CD1D, CD1E, CD2, CD207, CD209, CD27, CD28, CD300E, CD300LB, CD300LF, CD302, CD33, CD36, CD37, CD38, CD3D, CD3E, CD3G, CD4, CD40, CD55, CD6, CD63, CD69, CD70, CD72, CD79B, CD8A, CD96, CDA, CDC14A, CDC25C, CDC5L, CDC7, CDH2, CDH3, CDHR1, CDK5, CDK5R1, CDKN2AIP, CDKN3, CEACAM3, CEACAM8, CENPF, CEP68, CETN3, CFL1, CFLAR, CFP, CH25H, CHGB, CHI3L2, CHST15, CLC, CLCN5, CLEC10A, CLEC17A, CLEC1A, CLEC4C, CLEC5A, CLEC9A, CLECL1, CLIC2, CMA1, CMKLR1, CNPY3, CNPY4, CNR1, CNR2, COCH, COL4A1, COX7A2L, CPA3, CR2, CREB1, CREB3L4, CREB5, CREBZF, CRTAM, CRTC2, CRTC3, CRYBB1, CSE1L, CSF1, CSF1R, CSF2, CSF2RA, CSNK2A2, CSTA, CSTB, CTBS, CTLA4, CTNS, CTPS1, CTSD, CTSG, CTSW, CTSZ, CXCL1, CXCL13, CXCR1, CXCR2, CXCR5, CXCR6, CYLD, CYP27A1, CYP27B1, CYRIA, CYSLTR2, CYTH1, DAB2, DAPP1, DARS1, DAXX, DAZAP2, DBNL, DCAF12, DCSTAMP, DDX17, DDX50, DDX55, DGKH, DGKI, DHFR, DLL4, DNAJB1, DOCK9, DOK5, DPP4, DPYD, DRC2, DTNB, DUSP2, DUSP5, DYNLL1, DYRK2, EGFL6, EIF1, EIF3M, EIF4A1, ELANE, ELAPOR1, ELMO2, ELMOD3, EMP3, ENG, ENPP1, ENTPD5, ERBB3, ESCO2, ETS1, EVI5, EWSR1, EXO1, EXOC6, EXOSC9, EZH2, EZR, F11R, F13A1, FABP1, FABP4, FABP5, FADD, FAM111A, FASLG, FCAR, FCER1A, FCER1G, FCGR1A, FCGR3B, FCRL2, FCRL4, FCRL6, FES, FFAR2, FGF18, FGF7, FKBP4, FLI1, FLT3LG, FN1, FOSL1, FOXP3, FPR1, FPR2, FRAT2, FRMD4A, FRYL, FST, FSTL1, FUCA1, FUT4, FUT5, FYB1, FYN, FZD2, FZR1, GABARAP, GADD45A, GALC, GASK1B, GATA2, GATA3, GBP3, GDE1, GDPD5, GEMIN6, GLDC, GLIPR1, GLS2, GLUD1, GM2A, GMPR, GNG7, GNLY, GOLGA8A, GPR137B, GPR27, GPRC5C, GPT2, GPX1, GRB2, GRIN1, GSS, GSTA4, GSTT1, GUCA1A, GUSB, GZMA, GZMH, GZMK, GZMM, H1-2, H4C12, HAL, HAPLN3, HAUS3, HBEGF, HDC, HDGFL2, HELLS, HES1, HEY1, HIGD1A, HIVEP2, HK3, HLA-DMB, HLA-DOB, HLA-DPA1, HLA-DPB1, HLA-DQA2, HLA-E, HNMT, HNRNPH1, HOXA1, HPGD, HRH1, HRH4, HS2ST1, HS3ST1, HS3ST2, HSD11B1, HSPA4, HSPB6, IARS1, ICA1, ICAM2, ICOS, IDH3A, IFI16, IFITM2, IFNG, IFT38, IFT80, IGF1, IGFBP5, IGL, IGSF6, IKZF1, IL10RB, IL12RB2, IL17A, IL17C, IL17F, IL17RA, IL17RC, IL17RE, IL1RN, IL21R, IL22, IL23A, IL26, IL2RB, IL32, IL34, IL3RA, IL5RA, ILDR1, INKA2, ISM2, ITGA2B, ITGA4, ITGB1, ITGB2, ITIH2, ITK, ITM2A, KANK2, KAT6A, KBTBD11, KCNH2, KCNK5, KDM4C, KIF11, KIR2DL1, KIR2DL3, KIR2DS1, KIR2DS2, KIR2DS4, KIR2DS5, KIR3DL1, KIR3DL2, KIRREL3, KIT, KLF12, KLF5, KLF9, KLHL21, KLHL7, KLRB1, KLRC1, KLRD1, KLRF1, KLRG1, KMT2A, KNTC1, KRT23, KRT80, KRT86, L1CAM, LAIR2, LAMC1, LAMP2, LCK, LCORL, LDB3, LDLRAD4, LEPROTL1, LGALS1, LILRB5, LIMA1, LIME1, LIPA, LMAN2L, LMNB1, LONRF3, LRBA, LRP1, LRP8, LRRC42, LRRN3, LSP1, LST1, LTA, LTK, MAF, MAGED1, MAGEH1, MAK, MAOB, MAP3K1, MAPK7, MARCKSL1, MARCO, MB, MBP, MEF2C, MEFV, METTL21A, MFAP3L, MGAM, MICAL2, MICAL3, MICB, MINPP1, MLPH, MLST8, MMP12, MMP15, MMP25, MNDA, MPL, MPO, MPZL1, MRC1, MRTFB, MS4A1, MS4A2, MS4A6A, MSRB1, MYC, MYL6B, MYO15B, MYO6, MYO7A, NAA16, NAP1L4, NCALD, NCOA4, NCR1, NDUFB9, NEFL, NEIL3, NFATC2IP, NFATC3, NFATC4, NFKBIA, NKG7, NME8, NOL11, NOS2, NOTCH3, NPL, NPR1, NR0B1, NTRK1, NUCB2, NUDT9, NUF2, NUP107, OFD1, OGT, OSBPL10, PASK, PCM1, PCNX1, PDCD1, PDGFRL, PDIA4, PDPN, PELO, PF4, PGGHG, PHC3, PHEX, PHF10, PHRF1, PIK3IP1, PKM, PLEK, PMCH, PNOC, PNPLA6, POLR2J2, POMT1, PORCN, PPARG, PPFIBP2, PPM1H, PPP1R2, PPP2R5C, PQBP1, PRC1, PREP, PRF1, PRG2, PRKCQ, PROK2, PRR5, PRSS23, PSAT1, PSMC4, PTGDR2, PTGIR, PTGIS, PTGS1, PTPN13, PTRH2, PVALB, QRSL1, RAB1A, RALB, RAP1GAP, RARA, RBM3, RCOR3, REPS1, RETNLB, RGS1, RHOA, RNASE2, RNF128, RNF141, RORA, RPA1, RPL37A, RPP38, RPS24, RPS7, RPS9, RRP12, RTKN2, RUNX2, RUNX3, S100A12, SAMSN1, SCG2, SCN3A, SDCBP, SEC14L1, SEC24C, SELL, SERTAD2, SETD7, SF1, SFXN3, SGCB, SH2D1A, SH2D6, SH3TC1, SIAH1, SIGIRR, SIGLEC1, SIGLEC14, SIGLEC5, SIGLEC6, SIK1, SIRPA, SIRPG, SKAP1, SLA, SLAMF9, SLC15A2, SLC15A3, SLC16A7, SLC18A2, SLC24A3, SLC25A12, SLC25A37, SLC39A14, SLC7A10, SLC7A6, SLC7A7, SLC7A8, SMAD1, SMAD2, SMAD4, SMCO4, SMPD3, SNRPD1, SNURF, SORL1, SOX5, SPCS3, SPIB, SPP1, SRA1, SRSF10, SRSF7, ST8SIA1, ST8SIA4, STAB1, STAT5A, STAT5B, STEAP4, STK39, STX16, STX4, SYNGR3, SYNJ1, SYT17, TACSTD2, TAL1, TBC1D5, TBCC, TBCD, TCL1A, TEX264, TFEC, TGIF1, THADA, THBD, THBS1, THBS4, THUMPD1, TIMM13, TIMM8A, TIPARP, TIPIN, TKTL1, TLE5, TLR9, TMBIM6, TMC6, TMED2, TMEM259, TNFAIP2, TNFRSF10C, TNFRSF11A, TNFRSF17, TNFRSF6B, TNFSF14, TNIP2, TOGARAM2, TOX, TOX4, TPK1, TPSAB1, TPSB2, TRA, TRADD, TRAF3IP3, TRAT1, TREM1, TREM2, TREML1, TREML4, TRIB2, TRMO, TSC22D3, TSHR, TSLP, TXK, UBA52, UBASH3A, UBD, UBE2L3, ULBP1, UPK3A, UPP1, UQCRB, USP9Y, VAMP2, VASH1, VCAM1, VIM, VNN1, VNN2, VWA5A, WDHD1, WIPF1, WNT5B, XPO6, XRCC6, YBX2, ZAP70, ZBTB16, ZBTB32, ZCRB1, ZEB1, ZFP36L2, ZNF22, ZNF609, ZNF764, ZNF91
Column: jcav17p0217s2.xlsx-Table_S10-SYMBOL

Paper: PMC12825148
